Paper: PMC11514739
Gene lists read by software from the paper's tables and supplementary files (Rummagene). Names were converted to human gene symbols, whatever the organism studied; row order is not kept.

Column: 13045_2024_1624_MOESM1_ESM.docx-4-ADAM3A
Genes (10): ASXL3, CHD8, EZH2, JAK2, MGA, NT5C2, PHF6, RHOA, STAT6, ZAP70

Column: 13045_2024_1624_MOESM1_ESM.docx-4-APC
Genes (10): ATM, CREBBP, FBXW7, FYN, JAK3, NF1, SETD2, SH2B3, TET1, TET2

Column: 13045_2024_1624_MOESM1_ESM.docx-4-ARID1A
Genes (9): BCOR, DDX3X, IDH2, IKZF1, KDM6A, NOTCH1, PTEN, SOCS1, TNFRSF14

Column: 13045_2024_1624_MOESM1_ESM.docx-4-ARID1B
Genes (9): BCORL1, DNMT3A, FLT3, IL2RG, KMT2A, PAX5, PRDM1, STAT3, TP53

Column: 13045_2024_1624_MOESM1_ESM.docx-4-ARID2
Genes (9): CD28, CRLF2, EP300, IL7R, JAK1, KMT2D, PTPN1, STAT5B, TRAF3
